Paper: PMC5843596
Source: Rummagene, which extracts columns of genes from supplementary tables. Genes are given as human symbols even where the study used another organism, and not in the table's order.

Column: 41467_2018_3394_MOESM7_ESM.xlsx-Sheet1-Supplementary_Data_File_5_-_Prediction_of_MALAT1-interacting_proteins_with_RPISeq
Caption: protein level (Fig. 3a, Supplementary Fig. 3a). To gain insight into cellular events in TGFR2G3**5**  Supplementary Data 5
Genes (13): EED, EZH2, HDAC1, HDAC2, HDAC3, HDAC4, HDAC5, HDAC7, HDAC9, MEF2C, MYOCD, SMAD3, SMARCA4

Column: 41467_2018_3394_MOESM9_ESM.xlsx-List_of_antibodies-Supplementary_Data_File_7_-_Materials_and_Reagents_-_Antibodies
Caption: a V5 epitope tag and an Emerald Green Fluorescent Protein (EmGFP). Point mutations for TGFR2G35**7**  Supplementary Data 7
Genes (17): CFL1, CNN1, EZH2, HDAC1, HDAC2, HDAC3, HDAC4, HDAC5, HDAC9, MYH11, PARP1, PCNA, SMAD3, SMARCA4, SRSF2, TGFB2, VCL

Column: 41467_2018_3394_MOESM9_ESM.xlsx-List_of_siRNAs-Unnamed_1
Caption: a V5 epitope tag and an Emerald Green Fluorescent Protein (EmGFP). Point mutations for TGFR2G35**7**  Supplementary Data 7
Genes (5): ACTA2, HDAC9, MYH11, SMAD3, TGFB2

Column: 41467_2018_3394_MOESM3_ESM.xlsx-List_1_44_genes-Supplementary_Data_File_1_-_Genes_identified_from_microarray_assay_Figure_1_in_the_presence_of_siACTA2_or_siSMAD3_treatment
Caption: the TAA phenotype. The genes SMAD3 and TGFB2 (TGFβVs) as well as ACTA2 and MYH**1**  Supplementary Data 1
Genes (40): ART4, B3GNT5, BBS7, CD34, CHSY3, CLK4, DOCK9, FAM20A, GFRA3, GM2A, GPC4, GSX1, H4C1, H4C16, HDAC9, HDX, LRRC58, LRRN3, LYST, MAP4K3, MAP6, MEX3B, MLF1, MSANTD3-TMEFF1, OPHN1, OR2B2, OR5A1, PEAR1, PRKCE, PTGFR, PTPRR, PUM2, SESN1, SLC2A14, SLC2A3, SMAD4, SORBS2, TLE4, TNXB, WTAP

Column: 41467_2018_3394_MOESM3_ESM.xlsx-Ingenuity_Disease_Function_1-siSMAD3
Caption: the TAA phenotype. The genes SMAD3 and TGFB2 (TGFβVs) as well as ACTA2 and MYH**1**  Supplementary Data 1
Genes (33): ABCB1, APOA1, APOC3, B3GNT5, BDKRB1, CHSY3, ECSIT, FCGR1A, GPC4, HDAC9, HK2, HRH2, IER3, IFNB1, IFRD1, IRAK3, IRAK4, KLK11, LPIN1, LRRN3, MYCN, NAMPT, PRKCE, PTGFR, SLC2A3, SMAD4, SMAD6, SORBS2, SRCAP, TIMP3, TNF, TRPV1, WTAP

Column: 41467_2018_3394_MOESM3_ESM.xlsx-Ingenuity_Disease_Function_1-Unnamed_3
Caption: the TAA phenotype. The genes SMAD3 and TGFB2 (TGFβVs) as well as ACTA2 and MYH**1**  Supplementary Data 1
Genes (12): B3GNT5, CHSY3, GPC4, HDAC9, IFRD1, LRRN3, PRKCE, PTGFR, SLC2A3, SMAD4, SORBS2, WTAP

Column: 41467_2018_3394_MOESM3_ESM.xlsx-Ingenuity_Disease_Function_2-Unnamed_3
Caption: the TAA phenotype. The genes SMAD3 and TGFB2 (TGFβVs) as well as ACTA2 and MYH**1**  Supplementary Data 1
Genes (15): CHSY3, DOCK9, GPC4, HDAC9, HDX, LYST, MAP4K3, MEX3B, MLF1, OPHN1, PRKCE, PTGFR, SLC2A3, SMAD4, TNXB

Column: 41467_2018_3394_MOESM6_ESM.xlsx-Venn_diagram-Wt
Caption: as well as actin cytoskeletal signaling (Fig. 3c, Supplementary Fig. 3c&d, and Supplementary Data **4**)  Supplementary Data 4
Genes (161): ACTB, ACTG1, ACTN4, ACTR3, AHNAK, ANKRD17, ARGLU1, ARPC2, ARRDC3, BCL6, BTF3, BZW1, CALM2, CALU, CAPRIN1, CDC42, CDH13, CEBPB, CEBPD, CHMP2A, CITED2, CLK1, CLTA, COL1A1, COL1A2, CSDE1, CSNK1A1, CTNNB1, CTSK, DDX17, DDX3X, DDX5, DHX15, DYNLL1, EEF1A1, EFEMP1, EIF1, EIF1B, EIF3E, EIF4A2, EIF4G2, EIF5A, EWSR1, FBN1, FBXO11, FMOD, FN1, GABARAPL2, GNAS, GSN, H3-3B, HGF, HMGN2, HNRNPA2B1, HNRNPA3, HNRNPC, HNRNPD, HNRNPH1, HNRNPH3, HNRNPK, HNRNPL, HNRNPM, HNRNPU, HOXA5, IGFBP7, KCNK12, KCNMA1, KHDRBS1, LDB1, LMNA, LRP1, LUC7L3, MAT2A, MATR3, MAZ, MBNL1, MEIS1, MIF, MYH9, MYL6, NFIB, NFIX, NONO, NOVA1, OAZ1, OSR1, PABPC1, PABPN1, PAPOLA, PBX3, PCBP1, PCBP2, PCOLCE, PFN1, PFN2, PNISR, PRDX1, PRRX1, PSME1, PTGES3, PTMA, PUM1, RAB1A, RAP1B, RBM39, RBPMS, RBX1, RPL11, RPL18, RPL24, RPL7, RPLP0, RPS15A, RPS16, RPS19, RPS3, RPS3A, RUNX1, SAT1, SEC11A, SERF2, SET, SF1, SF3B1, SF3B6, SFRP4, SH3BGRL3, SMAD4, SON, SRSF1, SRSF10, SUMO2, SYNCRIP, TCF7L2, TMSB4X, TOB1, TPM1, TPM4, TPT1, TRIM8, TUBA1A, TUBB3, UBAP2L, UBB, UBE2D3, VDAC2, VIM, WAC, WDR26, WSB1, YBX1, YPEL3, YTHDF2, YWHAE, YWHAZ, YY1, ZBTB20, ZEB2, ZFP36L1, ZNF207, ZNF385A

Column: 41467_2018_3394_MOESM6_ESM.xlsx-Venn_diagram-TGFR2G357W
Caption: as well as actin cytoskeletal signaling (Fig. 3c, Supplementary Fig. 3c&d, and Supplementary Data **4**)  Supplementary Data 4
Genes (117): ACTB, ACTG1, ACTN4, ACTR3, AHNAK, ARGLU1, ARPC2, ARRDC3, BTF3, BZW1, CALM2, CALU, CCNI, CDH13, CEBPB, CEBPD, CHMP2A, CITED2, COL1A1, COL1A2, CSDE1, CSNK1A1, CTNNB1, CTSK, DDX17, DDX3X, DDX5, DYNLL1, EEF1A1, EFEMP1, EIF1, EIF1B, EIF4A2, EIF4G2, ENSA, FBN1, FMOD, FN1, GNAS, GNB2, GSN, HMGN2, HNRNPA2B1, HNRNPC, HNRNPD, HNRNPH1, HNRNPK, HNRNPL, HNRNPM, HNRNPU, IGFBP7, KCNK12, KCNMA1, LDB1, LRP1, MATR3, MAX, MBNL1, MEIS1, MIF, MTCH1, MYH9, MYL6, NFIB, NFIX, OST4, PABPC1, PBX3, PCBP1, PCBP2, PCOLCE, PFN1, PFN2, PRDX1, PSMD11, PTGES3, PUM1, RAB1A, RBM39, RBPMS, RPL11, RPL7, RPLP0, RPS15A, RPS16, RPS19, RPS3, RPS3A, SAT1, SERF2, SF1, SF3B1, SFRP4, SMAD4, SUMO2, TCF7L2, THRA, TMSB4X, TOB1, TPM1, TPM4, TPT1, TRIM8, TUBA1A, TUBB3, UBAP2L, UBB, UBE2D3, UBE2Q1, VIM, YBX1, YPEL3, YWHAE, YWHAZ, ZBTB20, ZEB2, ZFP36L1

Column: 41467_2018_3394_MOESM6_ESM.xlsx-Venn_diagram-ACTA2R179H
Caption: as well as actin cytoskeletal signaling (Fig. 3c, Supplementary Fig. 3c&d, and Supplementary Data **4**)  Supplementary Data 4
Genes (176): ACTA2, ACTB, ACTG1, ACTN4, ACTR3, AHNAK, AIDA, ARGLU1, ARPC2, ARPC3, ARRDC3, ATP2B1, BAX, BCL6, BTF3, BZW1, CALM2, CALU, CAPRIN1, CCNI, CDC42, CDH13, CDH2, CEBPB, CEBPD, CFL1, CHTOP, CLIC1, CLTA, CNOT2, COL1A1, COL1A2, CSDE1, CSNK1A1, CTNNB1, CTSK, DCN, DDX17, DDX39B, DDX3X, DDX5, DYNLL1, EEF1A1, EFEMP1, EIF1, EIF1B, EIF3E, EIF4A2, EIF4B, EIF4G2, EIF5A, FBN1, FBXO11, FMOD, FN1, FTH1, FYN, GNAS, GNB2, GSN, H2AZ1, H3-3B, HIF1A, HMGN2, HNRNPA2B1, HNRNPA3, HNRNPC, HNRNPD, HNRNPH1, HNRNPK, HNRNPL, HNRNPM, HNRNPR, HNRNPU, HOXC6, IGFBP7, KCNK12, KCNMA1, KHDRBS1, LAPTM4A, LDB1, LDHB, LRP1, MATR3, MAX, MAZ, MBNL1, MEIS1, MIF, MTCH1, MYH9, MYL6, NAP1L1, NFIB, NFIX, NONO, NOVA1, NPEPPS, NRBP1, OAZ1, OAZ2, OST4, PABPC1, PAPOLA, PBX3, PCBP1, PCBP2, PCOLCE, PFN1, PFN2, PKM, PNISR, PRDX1, PRRX1, PSMA6, PSMD11, PTGES3, PTMA, PTN, PUM1, RAB1A, RAB5C, RAP1B, RBM39, RHOA, RPL11, RPL18, RPL41, RPL7, RPLP0, RPS15A, RPS16, RPS19, RPS3, RPS3A, RUNX1, SAT1, SEC11A, SEMA3C, SERF2, SET, SF1, SF3B1, SF3B6, SFRP4, SH3BGRL3, SON, SRSF10, STK38, SUMO2, SYNCRIP, TALDO1, TCF7L2, TMSB4X, TOB1, TPM1, TPM4, TPT1, TRIM8, TUBA1A, TUBB, UBAP2L, UBB, UBE2D3, UBE2Q1, VDAC2, VIM, YBX1, YPEL3, YWHAE, YWHAZ, YY1, ZBTB20, ZEB2, ZFP36L1, ZNF207

Column: 41467_2018_3394_MOESM6_ESM.xlsx-107_genes-Supplementary_Data_File_4_-_Ingenuity_Pathway_anlaysis_of_genes_from_CLIP-Seq_Figure_3
Caption: as well as actin cytoskeletal signaling (Fig. 3c, Supplementary Fig. 3c&d, and Supplementary Data **4**)  Supplementary Data 4
Genes (103): ACTB, ACTG1, ACTN4, ACTR3, AHNAK, ARGLU1, ARPC2, ARRDC3, BTF3, BZW1, CALM2, CALU, CDH13, CEBPB, CEBPD, COL1A1, COL1A2, CSDE1, CSNK1A1, CTNNB1, CTSK, DDX17, DDX3X, DDX5, DYNLL1, EEF1A1, EFEMP1, EIF1, EIF1B, EIF4A2, EIF4G2, FBN1, FMOD, FN1, GNAS, GSN, HMGN2, HNRNPA2B1, HNRNPC, HNRNPD, HNRNPH1, HNRNPK, HNRNPL, HNRNPM, HNRNPU, IGFBP7, KCNK12, KCNMA1, LDB1, LRP1, MATR3, MBNL1, MEIS1, MIF, MYH9, MYL6, NFIB, NFIX, PABPC1, PBX3, PCBP1, PCBP2, PCOLCE, PFN1, PFN2, PRDX1, PTGES3, PUM1, RAB1A, RBM39, RPL11, RPL7, RPLP0, RPS15A, RPS16, RPS19, RPS3, RPS3A, SAT1, SERF2, SF1, SF3B1, SFRP4, SUMO2, TCF7L2, TMSB4X, TOB1, TPM1, TPM4, TPT1, TRIM8, TUBA1A, UBAP2L, UBB, UBE2D3, VIM, YBX1, YPEL3, YWHAE, YWHAZ, ZBTB20, ZEB2, ZFP36L1

Column: 41467_2018_3394_MOESM6_ESM.xlsx-7_genes-Wt_IP_HDAC9
Caption: as well as actin cytoskeletal signaling (Fig. 3c, Supplementary Fig. 3c&d, and Supplementary Data **4**)  Supplementary Data 4
Genes (7): CCNI, GNB2, MAX, MTCH1, OST4, PSMD11, UBE2Q1

Column: 41467_2018_3394_MOESM6_ESM.xlsx-36_genes-ACTA2R179H_IP_HDAC9
Caption: as well as actin cytoskeletal signaling (Fig. 3c, Supplementary Fig. 3c&d, and Supplementary Data **4**)  Supplementary Data 4
Genes (33): ACTA2, ARPC3, ATP2B1, CDH2, CFL1, CHTOP, CLIC1, CNOT2, DCN, DDX39B, EIF4B, FTH1, FYN, H2AZ1, HIF1A, HNRNPR, HOXC6, LAPTM4A, LDHB, NAP1L1, NPEPPS, NRBP1, OAZ2, PKM, PSMA6, PTN, RAB5C, RHOA, RPL41, SEMA3C, STK38, TALDO1, TUBB

Column: 41467_2018_3394_MOESM6_ESM.xlsx-24_genes-Wt_IP_HDAC9
Caption: as well as actin cytoskeletal signaling (Fig. 3c, Supplementary Fig. 3c&d, and Supplementary Data **4**)  Supplementary Data 4
Genes (22): ANKRD17, CLK1, DHX15, EWSR1, GABARAPL2, HGF, HNRNPH3, HOXA5, LMNA, LUC7L3, MAT2A, OSR1, PABPN1, PSME1, RBX1, RPL24, SRSF1, WAC, WDR26, WSB1, YTHDF2, ZNF385A

Column: 41467_2018_3394_MOESM6_ESM.xlsx-34_genes-Wt_IP_HDAC9
Caption: as well as actin cytoskeletal signaling (Fig. 3c, Supplementary Fig. 3c&d, and Supplementary Data **4**)  Supplementary Data 4
Genes (30): BCL6, CAPRIN1, CDC42, CLTA, EIF5A, FBXO11, H3-3B, HNRNPA3, KHDRBS1, MAZ, NONO, NOVA1, OAZ1, PAPOLA, PNISR, PRRX1, PTMA, RAP1B, RPL18, RUNX1, SEC11A, SET, SF3B6, SH3BGRL3, SON, SRSF10, SYNCRIP, VDAC2, YY1, ZNF207

Column: 41467_2018_3394_MOESM6_ESM.xlsx-7__genes-TGFR2G357W_IP_HDAC9
Caption: as well as actin cytoskeletal signaling (Fig. 3c, Supplementary Fig. 3c&d, and Supplementary Data **4**)  Supplementary Data 4
Genes (5): CHMP2A, CITED2, RBPMS, SMAD4, TUBB3

Column: 41467_2018_3394_MOESM6_ESM.xlsx-Gene_annotation-Gene_ID
Caption: as well as actin cytoskeletal signaling (Fig. 3c, Supplementary Fig. 3c&d, and Supplementary Data **4**)  Supplementary Data 4
Genes (110): ACTB, ACTG1, ACTN4, ACTR3, AHNAK, ARGLU1, ARPC2, ARRDC3, BTF3, BZW1, CALM2, CALU, CCNI, CDH13, CEBPB, CEBPD, COL1A1, COL1A2, CSDE1, CSNK1A1, CTNNB1, CTSK, DDX17, DDX3X, DDX5, DYNLL1, EEF1A1, EFEMP1, EIF1, EIF1B, EIF4A2, EIF4G2, FBN1, FMOD, FN1, GNAS, GNB2, GSN, HMGN2, HNRNPA2B1, HNRNPC, HNRNPD, HNRNPH1, HNRNPK, HNRNPL, HNRNPM, HNRNPU, IGFBP7, KCNK12, KCNMA1, LDB1, LRP1, MATR3, MAX, MBNL1, MEIS1, MIF, MTCH1, MYH9, MYL6, NFIB, NFIX, OST4, PABPC1, PBX3, PCBP1, PCBP2, PCOLCE, PFN1, PFN2, PRDX1, PSMD11, PTGES3, PUM1, RAB1A, RBM39, RPL11, RPL7, RPLP0, RPS15A, RPS16, RPS19, RPS3, RPS3A, SAT1, SERF2, SF1, SF3B1, SFRP4, SUMO2, TCF7L2, TMSB4X, TOB1, TPM1, TPM4, TPT1, TRIM8, TUBA1A, UBAP2L, UBB, UBE2D3, UBE2Q1, VIM, YBX1, YPEL3, YWHAE, YWHAZ, ZBTB20, ZEB2, ZFP36L1

Column: 41467_2018_3394_MOESM6_ESM.xlsx-Gene_annotation-Symbol
Caption: as well as actin cytoskeletal signaling (Fig. 3c, Supplementary Fig. 3c&d, and Supplementary Data **4**)  Supplementary Data 4
Genes (108): ACTB, ACTG1, ACTN4, ACTR3, AHNAK, ARGLU1, ARPC2, ARRDC3, BTF3, BZW1, CALU, CCNI, CDH13, CEBPB, CEBPD, COL1A1, COL1A2, CSDE1, CSNK1A1, CTNNB1, CTSK, DDX17, DDX3X, DDX5, DYNLL1, EEF1A1, EFEMP1, EIF1, EIF1B, EIF4A2, EIF4G2, FBN1, FMOD, FN1, GNAS, GNB2, GSN, HMGN2, HNRNPA2B1, HNRNPC, HNRNPD, HNRNPH1, HNRNPK, HNRNPL, HNRNPM, HNRNPU, IGFBP7, KCNK12, KCNMA1, LDB1, LRP1, MATR3, MAX, MBNL1, MEIS1, MIF, MTCH1, MYH9, MYL6, NFIB, NFIX, OST4, PABPC1, PBX3, PCBP1, PCBP2, PCOLCE, PFN1, PFN2, PRDX1, PSMD11, PTGES3, PUM1, RAB1A, RBM39, RPL11, RPL7, RPLP0, RPS15A, RPS16, RPS19, RPS3, RPS3A, SAT1, SERF2, SF1, SF3B1, SFRP4, SUMO2, TCF7L2, TOB1, TPM1, TPM4, TPT1, TRIM8, TUBA1A, UBAP2L, UBB, UBE2D3, UBE2Q1, VIM, YBX1, YPEL3, YWHAE, YWHAZ, ZBTB20, ZEB2, ZFP36L1

Column: 41467_2018_3394_MOESM5_ESM.xlsx-CLIP_Genes-Supplementary_Data_File_3_-_Genes_identified_in_CLIP-Seq_Figure_3
Caption: isoforms demonstrated transcriptional upregulation, only HDAC9 demonstrated clear upregulation at the protein level (Fig. **3**)  Supplementary Data 3
Genes (200): ACTB, ACTG1, ACTN4, ACTR3, AHCYL1, AHNAK, AIDA, ANKRD17, ARGLU1, ARPC2, ARRDC3, ATF2, ATP8B2, BCL6, BHLHE40, BTF3, BZW1, CALM2, CALU, CAPRIN1, CCNI, CDC42, CDH13, CDH2, CEBPB, CEBPD, CHIC2, CHMP2A, CITED2, CLIC1, CLK1, CLTA, CNN3, COL1A1, COL1A2, COL5A2, COPS2, CRK, CSDE1, CSNK1A1, CTNNB1, CTSK, DCN, DDX17, DDX3X, DDX5, DHX15, DYNLL1, EEF1A1, EFEMP1, EIF1, EIF1B, EIF3E, EIF4A2, EIF4B, EIF4G2, EIF5A, ELF2, ENSA, EWSR1, FBLN1, FBN1, FBXO11, FHL1, FMOD, FN1, FTH1, GABARAPL2, GNAS, GNB2, GSN, H3-3B, HDGF, HGF, HMGN2, HNRNPA2B1, HNRNPA3, HNRNPC, HNRNPD, HNRNPH1, HNRNPH3, HNRNPK, HNRNPL, HNRNPM, HNRNPR, HNRNPU, HOXA5, HOXC6, IGFBP7, KCNK12, KCNMA1, KHDRBS1, LDB1, LDHB, LMNA, LRP1, LUC7L3, MAT2A, MATR3, MAZ, MBNL1, MEIS1, MIF, MRPL33, MTCH1, MYH9, MYL6, NAP1L1, NFIB, NFIX, NONO, NOVA1, NPEPPS, NPM1, OAZ1, OAZ2, OSR1, OST4, PABPC1, PABPN1, PAPOLA, PBX3, PCBP1, PCBP2, PCOLCE, PFN1, PFN2, PNISR, PRDX1, PRRX1, PSME1, PTGES3, PTMA, PUM1, RAB1A, RAP1B, RBM39, RBPMS, RBX1, REXO2, RPL11, RPL18, RPL24, RPL37, RPL7, RPLP0, RPS15A, RPS16, RPS19, RPS3, RPS3A, RUNX1, SAT1, SEC11A, SEC61G, SERF2, SET, SF1, SF3B1, SF3B6, SFRP4, SH3BGRL3, SMAD4, SON, SRSF1, SRSF10, SUMO2, SYNCRIP, TAF10, TCF12, TCF7L2, TMSB4X, TOB1, TPM1, TPM4, TPT1, TRIM8, TUBA1A, TUBB3, UBAP2L, UBB, UBE2D2, UBE2D3, VDAC2, VIM, WAC, WDR26, WSB1, YBX1, YPEL3, YTHDF2, YTHDF3, YWHAE, YWHAZ, YY1, ZBTB20, ZEB2, ZFP36L1, ZNF207, ZNF385A

Column: 41467_2018_3394_MOESM5_ESM.xlsx-CLIP_Genes-Unnamed_2
Caption: isoforms demonstrated transcriptional upregulation, only HDAC9 demonstrated clear upregulation at the protein level (Fig. **3**)  Supplementary Data 3
Genes (220): ACTB, ACTG1, ACTN4, ACTR3, ADAMTS6, AHNAK, AKT3, ALCAM, ANKRD17, ARF4, ARGLU1, ARPC2, ARPC3, ARRDC3, ATF7, AUTS2, BCL2L1, BCL6, BTF3, BZW1, CALM2, CALU, CAPRIN1, CDC42, CDH13, CEBPB, CEBPD, CHD2, CHMP2A, CHTOP, CITED2, CLK1, CLK4, CLTA, CNIH4, CNOT2, COL1A1, COL1A2, CSDE1, CSNK1A1, CSTF3, CTNNB1, CTSK, DDR2, DDX17, DDX39B, DDX3X, DDX5, DHX15, DYNLL1, EEF1A1, EFEMP1, EIF1, EIF1B, EIF3E, EIF4A2, EIF4E2, EIF4G2, EIF5A, EWSR1, FBN1, FBXO11, FMOD, FN1, FOXP2, FUBP1, GABARAPL2, GAPDH, GLS, GNAS, GSN, H3-3B, HDAC9, HGF, HIF1A, HMGB1, HMGN2, HNRNPA2B1, HNRNPA3, HNRNPC, HNRNPD, HNRNPH1, HNRNPH3, HNRNPK, HNRNPL, HNRNPM, HNRNPU, HOXA5, HOXA6, HOXC8, HOXC9, IER5L, IGFBP7, IRF2BP2, KCNK12, KCNMA1, KHDRBS1, KLF7, LDB1, LMNA, LRP1, LUC7L3, MAPKAP1, MAT2A, MATR3, MAZ, MBD6, MBNL1, MEIS1, MEIS2, MIF, MYH9, MYL6, NFAT5, NFIB, NFIX, NONO, NOVA1, NSD3, OAZ1, OSR1, PABPC1, PABPN1, PAPOLA, PBX3, PCBP1, PCBP2, PCOLCE, PFN1, PFN2, PKM, PNISR, PNN, PPP3CB, PRDX1, PRKG1, PRRC2A, PRRX1, PSMA6, PSMD11, PSME1, PTGES3, PTMA, PUM1, RAB1A, RAP1B, RBM39, RBMS1, RBMS3, RBMX, RBPMS, RBX1, RPL11, RPL18, RPL24, RPL41, RPL7, RPLP0, RPS15A, RPS16, RPS19, RPS3, RPS3A, RUNX1, SAT1, SEC11A, SERF2, SET, SF1, SF3B1, SF3B6, SFRP4, SH3BGRL3, SMAD4, SMARCA4, SON, SOX4, SRGAP2B, SRRM1, SRSF1, SRSF10, SRSF5, STK38, SUMO2, SYNCRIP, TCF7L2, TMEM63B, TMSB4X, TNRC6A, TOB1, TPM1, TPM4, TPT1, TRA2A, TRIM8, TRIR, TUBA1A, TUBB3, UBAP2L, UBB, UBE2D3, UBE2Q1, VDAC2, VIM, WAC, WDR26, WSB1, WTAP, YBX1, YBX3, YPEL3, YTHDF2, YWHAE, YWHAZ, YY1, ZBTB20, ZEB2, ZFP36L1, ZNF207, ZNF385A

Column: 41467_2018_3394_MOESM5_ESM.xlsx-CLIP_Genes-Unnamed_4
Caption: isoforms demonstrated transcriptional upregulation, only HDAC9 demonstrated clear upregulation at the protein level (Fig. **3**)  Supplementary Data 3
Genes (150): ACTB, ACTG1, ACTN4, ACTR3, AHNAK, AIDA, ARF6, ARGLU1, ARPC2, ARPC3, ARRDC3, BTF3, BZW1, CALM2, CALU, CAPRIN1, CCNI, CDC42, CDH13, CEBPB, CEBPD, CHMP2A, CITED2, CLIC1, CNN3, COL1A1, COL1A2, CSDE1, CSNK1A1, CTNNB1, CTSK, DCN, DDR2, DDX17, DDX3X, DDX5, DYNLL1, EEF1A1, EFEMP1, EIF1, EIF1B, EIF3E, EIF4A2, EIF4G2, EIF5A, ENSA, FBN1, FMOD, FN1, FTH1, GNAS, GNB2, GSN, H3-3B, HMGB1, HMGN2, HNRNPA2B1, HNRNPC, HNRNPD, HNRNPH1, HNRNPK, HNRNPL, HNRNPM, HNRNPU, IGFBP7, KCNK12, KCNMA1, LDB1, LDHB, LMNA, LRP1, MATR3, MAX, MBNL1, MEIS1, MIF, MTCH1, MYH9, MYL6, NDUFS4, NFIB, NFIX, OAZ1, OAZ2, OST4, PABPC1, PBX3, PCBP1, PCBP2, PCOLCE, PFN1, PFN2, PRDX1, PRMT1, PSMA6, PSMD11, PTGES3, PTMA, PUM1, RAB1A, RAB5C, RBM39, RBPMS, RPL11, RPL18, RPL24, RPL7, RPLP0, RPS15A, RPS16, RPS19, RPS3, RPS3A, RWDD1, SAT1, SEC11A, SEMA3C, SERF2, SF1, SF3B1, SF3B6, SFRP4, SMAD4, SUMO2, TAGLN, TALDO1, TCF7L2, THRA, TMSB4X, TOB1, TPM1, TPM4, TPT1, TRIM8, TRIR, TUBA1A, TUBB3, UBAP2L, UBB, UBE2D3, UBE2Q1, VDAC2, VIM, YBX1, YPEL3, YWHAE, YWHAZ, ZBTB20, ZEB2, ZFP36L1

Column: 41467_2018_3394_MOESM5_ESM.xlsx-CLIP_Genes-Unnamed_6
Caption: isoforms demonstrated transcriptional upregulation, only HDAC9 demonstrated clear upregulation at the protein level (Fig. **3**)  Supplementary Data 3
Genes (156): ACTB, ACTG1, ACTN4, ACTR3, ADAMTS6, AHNAK, AKT3, ARGLU1, ARPC2, ARRDC3, ATF7, BCL6, BTF3, BZW1, CALM2, CALU, CCNI, CDH13, CEBPB, CEBPD, CHMP2A, CITED2, CLK1, COL1A1, COL1A2, CSDE1, CSNK1A1, CTNNB1, CTSK, DDX17, DDX39B, DDX3X, DDX5, DNAJA1, DYNLL1, EEF1A1, EFEMP1, EIF1, EIF1B, EIF4A2, EIF4G2, ENSA, EWSR1, FBN1, FMOD, FN1, FUBP1, GNAS, GNB2, GSN, HMGN2, HNRNPA2B1, HNRNPA3, HNRNPC, HNRNPD, HNRNPH1, HNRNPH3, HNRNPK, HNRNPL, HNRNPM, HNRNPU, HOXA5, HOXC6, IGFBP7, KCNK12, KCNMA1, LDB1, LRP1, LUC7L3, MAT2A, MATR3, MAX, MAZ, MBNL1, MEIS1, MIF, MLLT10, MTCH1, MYH9, MYL6, NFIB, NFIX, NOVA1, NRBP1, OGT, OST4, PABPC1, PABPN1, PBX3, PCBP1, PCBP2, PCOLCE, PFN1, PFN2, PNISR, PNN, PRDX1, PRRX1, PSMD11, PTGES3, PUM1, RAB1A, RAP1B, RBM39, RBMS3, RBPMS, RPL11, RPL7, RPLP0, RPS15A, RPS16, RPS18, RPS19, RPS3, RPS3A, RUNX1, SAT1, SERF2, SF1, SF3B1, SFRP4, SMAD4, SMARCA4, SON, SRGAP2B, SRSF1, SRSF10, STK38, SUMO2, TCF7L2, THRA, TMSB4X, TNRC6A, TOB1, TPM1, TPM4, TPT1, TRIM8, TUBA1A, TUBB3, UBAP2L, UBB, UBE2D3, UBE2Q1, VIM, WSB1, WTAP, YBX1, YPEL3, YWHAE, YWHAZ, YY1, ZBTB20, ZEB2, ZFP36L1, ZNF207

Column: 41467_2018_3394_MOESM5_ESM.xlsx-CLIP_Genes-Unnamed_8
Caption: isoforms demonstrated transcriptional upregulation, only HDAC9 demonstrated clear upregulation at the protein level (Fig. **3**)  Supplementary Data 3
Genes (204): ACTA2, ACTB, ACTG1, ACTN1, ACTN4, ACTR3, AHCYL1, AHNAK, AIDA, ALCAM, AP3S1, ARF6, ARGLU1, ARPC2, ARPC3, ARRDC3, ATP2B1, BAX, BCL6, BCL7C, BLOC1S1, BTF3, BZW1, CALM2, CALU, CAPRIN1, CCNI, CDC42, CDH13, CDH2, CEBPB, CEBPD, CFL1, CHMP2A, CHTOP, CLIC1, CLTA, CNIH1, CNOT2, COL1A1, COL1A2, CRK, CSDE1, CSNK1A1, CTNNB1, CTSK, DCN, DDX17, DDX39B, DDX3X, DDX5, DYNLL1, EEF1A1, EFEMP1, EIF1, EIF1B, EIF3E, EIF4A2, EIF4B, EIF4G2, EIF5A, ENSA, FBN1, FBXO11, FMOD, FN1, FTH1, FYN, GABARAPL2, GADD45A, GNAS, GNB2, GNG5, GSN, H2AZ1, H3-3B, HIF1A, HMGN2, HNRNPA2B1, HNRNPA3, HNRNPC, HNRNPD, HNRNPH1, HNRNPK, HNRNPL, HNRNPM, HNRNPR, HNRNPU, HOXC6, IGFBP7, KCNK12, KCNMA1, KHDRBS1, LAPTM4A, LDB1, LDHB, LMNA, LRP1, MATR3, MAX, MAZ, MBNL1, MEIS1, MIF, MTCH1, MYH9, MYL6, NAP1L1, NFIB, NFIX, NONO, NOVA1, NPEPPS, NRBP1, OAZ1, OAZ2, OST4, PABPC1, PAPOLA, PBX3, PCBP1, PCBP2, PCOLCE, PFN1, PFN2, PKM, PNISR, PRDX1, PRRX1, PSMA6, PSMB3, PSMD11, PSME1, PTGES3, PTMA, PTN, PUM1, RAB1A, RAB5C, RAP1B, RBM39, RBPMS, RBX1, RHOA, RNF10, RPL11, RPL18, RPL24, RPL37A, RPL41, RPL7, RPLP0, RPS15A, RPS16, RPS19, RPS27, RPS3, RPS3A, RUNX1, SAT1, SEC11A, SEC61G, SEMA3C, SERF2, SET, SF1, SF3B1, SF3B6, SFRP4, SH3BGRL3, SMARCE1, SON, SRSF10, STK38, SUMO2, SYNCRIP, TAGLN, TALDO1, TCF12, TCF7L2, TMSB4X, TOB1, TPM1, TPM4, TPT1, TRIM8, TUBA1A, TUBB, UBAP2L, UBB, UBE2D3, UBE2Q1, VDAC2, VIM, YBX1, YBX3, YPEL3, YWHAE, YWHAZ, YY1, ZBTB20, ZEB2, ZFP36L1, ZNF207

Column: 41467_2018_3394_MOESM5_ESM.xlsx-CLIP_Genes-Unnamed_10
Caption: isoforms demonstrated transcriptional upregulation, only HDAC9 demonstrated clear upregulation at the protein level (Fig. **3**)  Supplementary Data 3
Genes (305): ACTA2, ACTB, ACTG1, ACTN4, ACTR3, ADAMTS6, AHNAK, AIDA, AKT3, ANKRD17, ARGLU1, ARPC2, ARPC3, ARRDC3, ATF2, ATP2B1, ATP5F1B, AZU1, BAX, BCL2L1, BCL6, BHLHE40, BTF3, BZW1, C6orf62, CALM2, CALU, CAPRIN1, CAV1, CCNG1, CCNI, CDC42, CDH13, CDH2, CEBPB, CEBPD, CFL1, CFL2, CHTOP, CITED2, CLIC1, CLIC4, CLINT1, CLK1, CLTA, CNOT2, COL1A1, COL1A2, COPB1, COPS2, CSDE1, CSNK1A1, CTDNEP1, CTNNB1, CTSK, DCN, DDR2, DDX17, DDX39B, DDX3X, DDX5, DDX6, DHX15, DLGAP4, DNAJA1, DYNLL1, EEF1A1, EEF2, EFEMP1, EFHD2, EIF1, EIF1B, EIF3E, EIF3I, EIF4A2, EIF4B, EIF4G1, EIF4G2, EIF4G3, EIF5A, ERI3, ETF1, EWSR1, FBN1, FBXO11, FMOD, FN1, FOXP2, FTH1, FTL, FUBP1, FYN, GAPDH, GLS, GNAS, GNB2, GSN, H1-2, H1-3, H1-4, H2AC13, H2AC16, H2AC17, H2AC18, H2AC19, H2AC20, H2AC21, H2AC6, H2AZ1, H2BC11, H2BC13, H2BC15, H2BC17, H2BC5, H2BC9, H3-3A, H3-3B, H3-5, H3C10, H3C12, H3C14, H3C15, H3C2, H3C4, H3C7, H3C8, H4C11, H4C12, H4C14, H4C15, H4C2, H4C3, H4C4, H4C5, H4C6, H4C8, HBA1, HBA2, HBB, HBG1, HBG2, HDGF, HIF1A, HMGN2, HNRNPA2B1, HNRNPA3, HNRNPC, HNRNPD, HNRNPH1, HNRNPH3, HNRNPK, HNRNPL, HNRNPM, HNRNPR, HNRNPU, HOXA5, HOXA6, HOXC6, HOXC8, HSPA5, IER5L, IGFBP7, KCNK12, KCNMA1, KDM6A, KHDRBS1, LAPTM4A, LDB1, LDHB, LRP1, LUC7L3, LYZ, MAPKAP1, MAT2A, MATR3, MAX, MAZ, MBNL1, MEIS1, MEIS2, MIF, MPO, MTCH1, MYH9, MYL6, NAP1L1, NFAT5, NFIB, NFIX, NONO, NOVA1, NPEPPS, NRBP1, NUTF2, OAZ1, OAZ2, OGT, OST4, PABPC1, PABPN1, PAPOLA, PBX3, PCBP1, PCBP2, PCOLCE, PFN1, PFN2, PKM, PLD3, PNISR, PNN, PPM1B, PPP2CA, PPP2R5C, PRDX1, PRRX1, PSMA6, PSMD11, PSMD14, PTGES3, PTMA, PTN, PUM1, PUM2, RAB1A, RAB5C, RAP1B, RBM39, RBMX, REXO2, RHOA, RPL11, RPL18, RPL3, RPL4, RPL41, RPL7, RPL7A, RPLP0, RPS11, RPS12, RPS15A, RPS16, RPS19, RPS3, RPS3A, RUNX1, S100A9, SAT1, SEC11A, SEMA3C, SERF2, SET, SF1, SF3B1, SF3B6, SFRP4, SH3BGRL3, SON, SRSF1, SRSF10, SRSF2, SRSF5, STK38, SUMO2, SYNCRIP, TAF10, TAF9, TALDO1, TCF7L2, THRA, TMSB4X, TNRC6A, TOB1, TPM1, TPM4, TPT1, TRIM8, TRPC4AP, TUBA1A, TUBB, TUBB3, UBAP2L, UBB, UBE2D2, UBE2D3, UBE2Q1, UBE2V1, VDAC2, VIM, WAC, WDR26, WSB1, WTAP, YBX1, YPEL3, YTHDF2, YWHAE, YWHAQ, YWHAZ, YY1, ZBTB20, ZEB2, ZFP36L1, ZNF207
